Source: Rummagene, which extracts columns of genes from supplementary tables. Genes are given as human symbols even where the study used another organism, and not in the table's order.

Genes (6): ARHGEF7, GTF2H4, SRFBP1, ST13, TP53, ZNF398
Column: 13756_2026_1813_MOESM1_ESM.pdf-3-P46

Paper: PMC13794631
